Paper: PMC4041454 (part 3 of 4)
Gene lists read by software from the paper's tables and supplementary files (Rummagene). Names were converted to human gene symbols, whatever the organism studied; row order is not kept.

Column: supp_gku281_nar-03481-x-2013-File007.xlsx-SupplementaryTable5-Unnamed_7
Caption: SUPPLEMENTARY DATA
Genes (53): ATP11B, AUTS2, BRD2, CAB39L, CCDC57, CEBPA, CLPTM1L, CUX2, DARS2, DHX8, DNAJB12, EIF2B5, ENY2, EPB41L4B, FASN, FDPS, FOXP4, GATAD2A, GFM1, HGS, INTS4, LUC7L2, MAD1L1, MRPL12, NOL6, PDIA5, PIGV, PNPT1, PPFIBP2, PPP1R15B, PRPF19, PSMG3, RBM25, RER1, RPA3, SEC61A1, SEL1L, SERP1, SHQ1, SIL1, SLC25A10, SLC25A44, SLC33A1, SMPDL3B, SPRING1, STIL, STX3, STXBP5, TARS1, TMCO1, TUBB, TYW2, YWHAZ

Column: supp_gku281_nar-03481-x-2013-File007.xlsx-SupplementaryTable6-Unnamed_1
Caption: SUPPLEMENTARY DATA
Genes (1511): AADAT, AARS1, ABCA1, ABCA4, ABCA8, ABCB7, ABCC4, ABCG1, ABHD12, ABHD17B, ABI2, ABLIM1, ABRAXAS1, ABTB1, ACACA, ACAD11, ACAP2, ACAP3, ACCSL, ACD, ACOD1, ACOT8, ACOX2, ACOXL, ACP3, ACSL3, ACTR6, ADAMTSL1, ADAR, ADD3, ADGRV1, ADM2, ADNP, ADPRHL1, ADPRM, AFF3, AFTPH, AGAP1, AGL, AGPAT2, AGR3, AHCYL1, AHI1, AKAP11, AKNAD1, AKR1C2, ALAS2, ALDOC, ALKBH8, AMPD2, AMY1B, ANKIB1, ANKRD11, ANKRD18B, ANKRD20A1, ANKRD29, ANO10, ANP32D, ANTXR1, APLN, APOBEC3D, APOF, AR, ARAP2, ARFGEF3, ARHGAP28, ARHGEF2, ARL16, ARL6IP4, ARMC5, ARMC8, ARMH3, ARRDC2, ARRDC3, ARSD, ASAP2, ASCL4, ASCL5, ASIC1, ASMTL, ASNS, ATF4, ATG14, ATL1, ATM, ATOSA, ATP13A5, ATP1B1, ATP2B1, ATP2B3, ATP2B4, ATP2C1, ATP6V1C2, ATP6V1D, ATP6V1E2, ATRN, B3GALNT1, B3GALT4, B3GNT2, B4GALT1, B4GALT5, BAMBI, BAZ2B, BBLN, BBX, BCHE, BCR, BDH1, BEND3, BEST1, BEX3, BEX5, BFAR, BGN, BICD1, BIRC6, BIVM, BLID, BLZF1, BMP15, BNIPL, BOLA2B, BOLL, BPIFC, BRCA2, BTN2A1, BTNL2, C10orf53, C10orf62, C11orf68, C12orf43, C12orf57, C12orf60, C19orf12, C1D, C1QTNF5, C1QTNF6, C1RL, C1orf116, C1orf210, C1orf52, C1orf56, C21orf58, C2CD4B, C3orf18, C5orf24, C9orf78, C9orf85, CA11, CABYR, CADM1, CADPS, CALCRL, CAMK4, CAPRIN1, CAPS2, CARD10, CARMIL1, CARNMT1, CARS1, CAST, CATSPER2, CAVIN1, CBY3, CC2D2A, CCBE1, CCDC102A, CCDC110, CCDC136, CCDC14, CCDC158, CCDC25, CCDC83, CCDC85A, CCDC91, CCDC93, CCM2L, CCNB1IP1, CCNDBP1, CCNG1, CCNG2, CCNH, CCNO, CCNY, CCZ1B, CD2, CD24, CD59, CD96, CDC42SE2, CDC5L, CDKN2A, CDPF1, CEBPB, CEBPG, CECR2, CEP19, CEP57, CEP85L, CERKL, CERT1, CFAP418, CFAP47, CFAP74, CFAP77, CHAC1, CHCT1, CHD6, CHDH, CHMP4C, CHODL, CHRM4, CHRNA5, CHST14, CIAO1, CIDEA, CILK1, CIZ1, CLASP1, CLDN1, CLDN16, CLEC10A, CLIC4, CLK1, CLSTN2, CLTC, CLYBL, CMPK1, CMTM6, CMYA5, CNBP, CNN2, CNNM2, CNOT1, CNOT8, CNPY3, CNTNAP3B, COA8, COG3, COG5, COL4A3, COL5A2, COLEC12, COMMD4, COMMD5, COMMD6, COMT, COPB1, COPG2, COPS8, CORT, COX11, COX20, COXFA4L2, COXFA4L3, CPEB3, CPLANE1, CPM, CPNE7, CPS1, CPSF4, CPSF6, CRBN, CREB1, CREBRF, CRELD1, CRLF2, CRNKL1, CRYBB1, CRYM, CSF1R, CSNK2A2, CST3, CT45A1, CT83, CTBS, CTNNA3, CTRB2, CTTNBP2NL, CUEDC1, CUL7, CXADR, CXXC5, CYFIP1, CYFIP2, CYP2U1, CYTH3, DAZ2, DCAF16, DCBLD2, DCLRE1C, DDAH1, DDI2, DDIT3, DDX20, DDX3X, DDX51, DDX53, DELE1, DENND10, DENND11, DENND1A, DENND4C, DEPDC7, DHFR2, DHH, DHPS, DHRS3, DHTKD1, DHX40, DIPK2B, DISC1, DMRT2, DNAAF2, DNAI4, DNAJA2, DNAJC12, DNAJC2, DNAJC4, DNM1L, DNMT3A, DOCK1, DOCK3, DPH6, DPP10, DPP7, DPP8, DPY19L4, DRC4, DRD2, DROSHA, DSTN, DUSP19, DUT, DYM, DYNLRB2, DYRK2, DZIP3, E2F5, ECI2, EDNRB, EEF1A1, EFCAB7, EFNB2, EGLN2, EHBP1L1, EHMT1, EID2B, EIF1, EIF2AK1, ELAVL1, ELOVL5, EMID1, ENKD1, ENOX1, EP400, EPAS1, EPCAM, EPHA7, EPS15, EPYC, ERLIN1, ERMN, ERO1B, ERV3-1, ETF1, ETFRF1, ETV6, EXO5, EXOC1, EXTL2, FAAP20, FAHD2B, FAM117B, FAM13A, FAM151A, FAM156A, FAM174B, FAM194C, FAM221B, FAM50B, FAM89A, FAM90A18, FAM90A19, FBLN1, FBLN2, FBXL16, FBXL3, FBXW8, FCAR, FCHSD1, FCRLA, FCSK, FEZ2, FGF12, FGF14, FGFRL1, FGGY, FHL2, FHL3, FICD, FIGNL2, FKBP10, FKBP2, FKBP3, FKTN, FLACC1, FLCN, FNDC11, FNDC3A, FOLH1, FOS, FOXK2, FOXL2NB, FOXO3, FPGS, FRAT1, FRAT2, FTH1, FYRD1, FZR1, G6PD, GABARAPL2, GABRB3, GADD45G, GAK, GALK2, GALNT9, GAPVD1, GARRE1, GBP1, GCKR, GCNT1, GDPD1, GGA1, GGA3, GGTLC1, GH1, GH2, GLIPR1L2, GLP2R, GLRX2, GLT1D1, GLT8D1, GM2A, GMPR2, GNA12, GNAI2, GNAL, GNB5, GOLGA6B, GOLPH3L, GON7, GORASP1, GPLD1, GPM6A, GPM6B, GPR101, GPR34, GREB1, GRHPR, GRIK1, GRIN2B, GRIP2, GRIPAP1, GRK4, GRM4, GRM7, GRTP1, GSE1, GSTA1, GSTA2, GSTO1, GSTO2, GSTT2B, GTF2A1, GTF3A, GTPBP1, GTSF1L, GUCY2D, GYG2, H3-3B, H4C7, HACD3, HAPLN1, HAUS6, HBA2, HDDC2, HDGFL3, HEATR5B, HEBP2, HECTD4, HECW2, HELZ, HEPACAM, HERPUD1, HES6, HEY1, HHIPL1, HHLA1, HIGD1A, HIP1R, HIPK2, HLF, HLTF, HMGN4, HNRNPH3, HNRNPU, HOXB2, HOXC6, HOXC8, HOXC9, HPCAL1, HPF1, HPR, HPS5, HRK, HSCB, HSD17B12, HSFX1, HSPA13, HSPA5, HSPA6, HSPBAP1, HTR4, HTRA4, HYAL2, HYDIN, HYPK, ICA1, ICE1, IER5L, IFITM2, IFITM3, IFT20, IFT81, IGBP1, IGFBP1, IGIP, IGSF11, IGSF3, IKZF2, IL16, IL17RC, IL17RD, IL18BP, IL19, IL2RB, IL31, IL36G, IL4I1, ING3, ING5, INTS7, IP6K3, IPO5, IPPK, IRAK1BP1, IRF2BP2, ITGA2B, ITGA5, ITGB1, ITGB1BP1, ITIH4, ITM2B, ITM2C, ITPKB, IZUMO1, JAG1, JAG2, JAML, JMJD1C, JPH3, KANSL1L, KAT6A, KAT6B, KBTBD11, KBTBD7, KCMF1, KCNA1, KCNA6, KCNC2, KCNC4, KCNH6, KCNIP1, KCNJ12, KCNK1, KCNK2, KCNMB3, KCNV1, KCTD14, KCTD2, KCTD3, KDM4D, KIAA0319L, KIDINS220, KIF13B, KIF27, KIF3B, KIF4B, KIR3DL1, KLF14, KLHL18, KLHL20, KLHL42, KMT2C, KMT2E, KNDC1, KPNA3, KRAS, KRCC1, KRR1, KRT39, KRT7, KRT80, KRT84, KRTAP2-1, L3MBTL4, LAD1, LAG3, LANCL1, LARS1, LAT2, LATS1, LBX1, LCE6A, LCLAT1, LCN6, LDB3, LDHC, LEAP2, LEP, LEPROTL1, LETMD1, LGSN, LHB, LIMD2, LINGO1, LINGO3, LMOD3, LONP2, LONRF2, LPIN2, LRATD2, LRBA, LRP10, LRR1, LRRC1, LRRC42, LRRC70, LRRC74A, LRRFIP1, LRRFIP2, LRRN1, LRRN2, LSM3, LY6G6D, LYPD1, LYVE1, LYZ, LZTFL1, MACF1, MAD1L1, MAGEA4, MAGEA8, MAGEB1, MAGED1, MAGED2, MAGI1, MAGT1, MAK, MAL, MALT1, MANSC1, MAOA, MAP1B, MAP2K3, MAP2K5, MAP3K12, MAP3K20, MAP4K3, MAP7, MAPDA, MARVELD2, MASP2, MAT2B, MATN2, MATN4, MAU2, MBD2, MBD4, MBD5, MBLAC2, MBNL1, MBOAT2, MBP, MBTD1, MCAM, MCF2L, MCMDC2, MCRIP1, MCUR1, MDH1B, ME2, MEDAG, MEFV, MEIG1, MEIS2, MEOX2, MEST, METTL5, MFSD11, MIA2, MIA3, MICU2, MIMS2, MINAR2, MINPP1, MMADHC, MMP16, MPDZ, MRPL3, MRPL35, MRPL57, MRTFB, MS4A4A, MSANTD4, MST1, MTCP1, MTMR3, MTMR6, MTPN, MTRF1L, MTSS1, MTUS2, MUSK, MVB12B, MXI1, MYADM, MYCBP2, MYD88, MYH10, MYH2, MYL12A, MYLK, MYO1C, MYO1H, MYO3B, MYOM1, NADK2, NAIP, NAP1L1, NAP1L2, NASP, NAV2, NBEA, NBN, NBPF10, NBPF11, NCALD, NCKAP1, NCKAP1L, NCOA1, NCOA7, NDFIP2, NDP, NDRG4, NECTIN2, NECTIN3, NEK11, NELFB, NET1, NETO1, NFASC, NFAT5, NFIA, NFIB, NFIC, NFU1, NFX1, NFXL1, NHSL2, NIBAN1, NIN, NIPBL, NIPSNAP3A, NLGN4X, NLK, NLRP10, NME7, NMNAT2, NOTCH2, NR2C1, NR2E3, NRBF2, NRDE2, NRL, NRP1, NT5M, NTAN1, NTS, NUB1, NUCB2, NUDT12, NUDT15, NUDT7, NUDT9, NUFIP1, NUMA1, NUPR1, NXPE3, OCIAD1, OCIAD2, OCSTAMP, ODAD4, OGFOD1, OLFM1, OLFML1, OPA1, OPN3, OPRK1, OR10G4, OR10X1, OR11A1, OR14J1, OR1L8, OR2L13, OR2W3, OR3A2, OR4C11, OR4F29, OR4K14, OR4M2, OR51E2, OR51F2, OR51I1, OR5AN1, OR5AR1, OR5I1, OR5P3, OR6A2, OR6C3, OR7C1, OR8D1, OR8H1, OR8H2, OSBPL8, OSGEPL1, OSTM1, OTOGL, OTP, OXR1, P2RY6, P3H4, PABPC1, PABPC1L2B, PAFAH2, PAG1, PAM, PAN3, PAPSS1, PARD3, PARP11, PARP3, PARP9, PARVA, PBX3, PCARE, PCCA, PCDH11X, PCDHA1, PCDHA12, PCDHGA2, PCED1A, PCF11, PCK2, PCM1, PCOLCE2, PCTP, PCYOX1, PDCD6IP, PDE10A, PDE11A, PDE4D, PDE6A, PDE6C, PDHA2, PDIA3, PDLIM4, PDLIM7, PDP2, PDPK1, PEMT, PEX7, PFKP, PHACTR2, PHF20L1, PHKB, PHLDA1, PHLDB2, PHOX2B, PIGH, PIGV, PIK3R1, PILRA, PJA1, PJA2, PKIG, PKNOX2, PLD4, PLEKHA2, PLET1, PLGRKT, PLK2, PLOD2, PLP1, PLPBP, PMS2, POFUT1, POFUT2, POGZ, POLH, POLL, POLM, POLR1D, POLR3GL, POMP, POU2F1, PPA2, PPM1A, PPM1B, PPM1H, PPP1R1B, PPP1R26, PPP1R35, PPP1R9A, PPP2CA, PPP2R2C, PPP6R2, PPTC7, PRAMEF17, PRDM1, PRDM14, PRIMPOL, PRKAA1, PRKACB, PRKCA, PROX2, PRPF6, PRPH, PRR14L, PRSS1, PRTG, PSAT1, PSEN1, PSIP1, PSMA7, PSTPIP1, PTGFRN, PTGR2, PTGR3, PTGS1, PTH, PTP4A2, PTPDC1, PTPN6, PTPRC, PTPRR, PUM2, PURA, PURB, PUS3, PXDN, PXDNL, QNG1, QRFPR, R3HDM2, RAB11FIP2, RAB1A, RAB20, RAB24, RAB27A, RAB37, RAD1, RAD23B, RAD51B, RALA, RALGAPA1, RANBP3, RANBP3L, RAP2B, RAPH1, RARG, RASEF, RASGRF1, RASGRP4, RBBP6, RBBP7, RBM11, RBM12, RBM3, RBM34, RBM4, RBMXL2, RBMY1D, RBMY1J, RCHY1, RCN1, RDH11, REL, RELN, REPS1, REPS2, RER1, RESF1, RFNG, RFX3, RGPD3, RGPD4, RGS12, RGS2, RHBDL2, RHEX, RHOA, RHOG, RHOJ, RHOQ, RIN2, RINL, RIPOR2, RLIG1, RLN1, RLN2, RMND1, RMP64, RNASE6, RNF103, RNF113B, RNF146, RNF183, RNF208, RNF214, RNF216, RNF6, RNFT2, RO60, ROBO2, ROBO3, ROCK1, ROPN1, RPGR, RPL15, RPL22, RPL9, RPLP1, RPS6KA2, RPS6KA3, RREB1, RSL24D1, RTL4, RUBCN, RYBP, S100A14, SAA1, SACM1L, SAMD3, SAP18, SARAF, SAXO2, SBK1, SCAMP1, SCD5, SCN5A, SCNN1A, SDCBP, SDHAF1, SDHAF3, SDHD, SEC11C, SEC16A, SEC24A, SEC63, SEL1L, SEMA3E, SEMA4A, SERF1B, SERPINA5, SERPINB10, SERPINB7, SESN1, SET, SETX, SEZ6L2, SF1, SF3A1, SFMBT2, SFRP2, SGK3, SH2B1, SH2B3, SH2D4A, SH3BGRL, SH3GLB1, SHISA3, SHISAL2A, SHISAL2B, SHOX, SHOX2, SHROOM3, SHROOM4, SI, SIAH1, SIGLEC9, SIPA1L2, SIX4, SKIC3, SLAIN1, SLC10A7, SLC12A2, SLC13A1, SLC16A8, SLC18B1, SLC22A10, SLC22A12, SLC22A17, SLC23A2, SLC25A12, SLC25A20, SLC25A24, SLC25A3, SLC25A35, SLC25A41, SLC25A51, SLC26A7, SLC26A8, SLC30A5, SLC34A2, SLC35A1, SLC35D2, SLC35E1, SLC35F2, SLC35F4, SLC35G5, SLC37A3, SLC38A1, SLC38A10, SLC38A2, SLC39A8, SLC43A1, SLC44A1, SLC4A1AP, SLC7A1, SLC7A5, SLC7A6OS, SLC8A3, SLC9A8, SLC9B1, SLC9C2, SLCO4C1, SLCO6A1, SLFNL1, SLITRK2, SLITRK3, SLITRK6, SLU7, SMARCC2, SMARCD3, SMCHD1, SMCO1, SMIM19, SMPD1, SMTNL1, SNCB, SNCG, SNRK, SNX21, SOCS2, SOCS5, SON, SORL1, SOX5, SPAG11B, SPAG6, SPAG8, SPDEF, SPESP1, SPG11, SPMAP2, SPON2, SPPL2A, SPPL3, SPTBN1, SPTLC3, SRBD1, SRD5A2, SREK1, SRGAP3, SRI, SRPK2, SRRM4, SRSF11, SS18, SSBP3, SSR2, SSX2, ST13, ST6GAL1, ST6GALNAC4, ST7, ST8SIA1, STAC3, STAMBP, STAMBPL1, STARD13, STATH, STAU2, STC2, STEAP3, STK24, STK31, STRBP, STX12, STX16, STX18, STX19, STXBP5L, STXBP6, SUCLA2, SUMO1, SUSD6, SVIL, SYF2, SYNJ2BP, SYT4, SYT7, TADA3, TAF1A, TAF1B, TAF1D, TAF7L, TAFA5, TAGAP, TAMALIN, TARS1, TAS2R31, TBC1D3B, TBC1D5, TBC1D9, TC2N, TCAF1, TCEA1, TCEAL1, TCF12, TCP10L, TDP1, TECPR2, TECTB, TENM1, TERF1, TEX29, TFDP3, TFF3, TFG, TFIP11, TFPI, TGM3, TGOLN2, THAP12, THAP5, THOC5, THSD1, THUMPD3, TIAL1, TIE1, TIPRL, TJP1, TJP3, TKFC, TLCD5, TLE2, TLE4, TLE5, TLK1, TMED7, TMEM130, TMEM144, TMEM17, TMEM18, TMEM181, TMEM25, TMEM255A, TMEM38B, TMEM44, TMEM63C, TMEM64, TMEM87A, TMF1, TMOD2, TMPRSS12, TMPRSS3, TNFAIP2, TNFRSF19, TNFRSF4, TNFSF13, TNFSF15, TNFSF9, TNRC6B, TOMM20, TOMM40L, TOX3, TP53BP2, TPD52L1, TPM1, TRAK1, TRAM2, TRAPPC11, TRAPPC3L, TRAPPC6B, TRIB3, TRIM13, TRIM16, TRIM32, TRIM33, TRIM39, TRIM4, TRIM41, TRIM44, TRIM56, TRIM59, TRIM67, TRIM68, TSC1, TSC22D1, TSC22D3, TSHR, TSNAX, TSPY2, TSPYL2, TTC14, TTC34, TTC6, TTPA, TUBE1, TULP4, TUSC3, TVP23B, TWF1, TXN2, TXNDC16, TXNDC2, TXNL1, TXNRD2, UBA5, UBE2E3, UBE2I, UBE3D, UBE4A, UBL3, UBL4A, UBN1, UBQLN2, UBTD1, UBTF, UGP2, UGT2B15, UGT2B4, UHRF2, ULBP1, ULK2, UNC45A, UNKL, UPF2, UPP1, UPP2, UQCC1, URAD, USF3, USH1C, USO1, USP1, USP11, USP14, USP2, USP22, USP32, USP36, USP49, USP9X, UST, UTP14C, UTS2, UTS2B, UVSSA, VAPA, VCAM1, VCX2, VCX3A, VCY, VEGFA, VEGFB, VIM, VPS13D, VPS36, VPS37D, VPS41, VPS54, VPS9D1, VSTM2L, VSX2, VTI1A, WARS1, WBP2, WDPCP, WDR20, WDR33, WDR5B, WDR72, WDSUB1, WFDC5, WNT7B, WRNIP1, WSB1, XAGE1A, XAGE1B, XBP1, XDH, XPNPEP3, XPO5, XRCC2, YAP1, YBEY, YTHDC1, YWHAZ, ZAR1, ZBTB35, ZC3H11B, ZC3H14, ZCRB1, ZDHHC21, ZDHHC22, ZDHHC4, ZFAT, ZFC3H1, ZFHX3, ZFP42, ZFP91, ZFPM1, ZKSCAN1, ZKSCAN7, ZMAT3, ZMYM6, ZMYND11, ZNF106, ZNF117, ZNF184, ZNF205, ZNF251, ZNF275, ZNF281, ZNF318, ZNF322, ZNF365, ZNF366, ZNF394, ZNF423, ZNF426, ZNF430, ZNF443, ZNF462, ZNF469, ZNF483, ZNF491, ZNF493, ZNF506, ZNF512, ZNF517, ZNF519, ZNF549, ZNF558, ZNF57, ZNF573, ZNF586, ZNF607, ZNF609, ZNF616, ZNF618, ZNF629, ZNF654, ZNF667, ZNF677, ZNF679, ZNF681, ZNF682, ZNF705D, ZNF738, ZNF783, ZNF785, ZNF791, ZNF792, ZNF793, ZNF81, ZNF827, ZNF836, ZNF84, ZNF91, ZNG1A, ZNG1F, ZPBP2, ZSCAN21, ZYG11A, ZYX

Column: supp_gku281_nar-03481-x-2013-File007.xlsx-SupplementaryTable6-Unnamed_2
Caption: SUPPLEMENTARY DATA
Genes (1327): AAK1, AAR2, AASDHPPT, ABAT, ABCC4, ABCC8, ABCD4, ABCG5, ABLIM1, ABTB1, ACAP2, ACBD5, ACCSL, ACE, ACER3, ACHE, ACP3, ACSL4, ACSL6, ACTA1, ACTR2, ACTR6, ACTR8, ADAD2, ADAM10, ADD3, ADGRF1, ADGRG7, ADH1A, ADIPOR1, ADPRM, ADRA2A, ADSL, AFTPH, AGBL4, AGL, AGPAT1, AGTPBP1, AHNAK, AKAP13, AKR1C2, AKTIP, ALAD, ALB, ALCAM, ALDH1A2, ALOX15, ALPK1, AMBRA1, AMN, AMN1, AMPD1, AMY1B, ANG, ANK3, ANKIB1, ANKRA2, ANKRD36, ANKRD40CL, ANTXR1, ANXA5, AOC3, AP1G2, APBB1IP, APLP2, APOBEC3F, APOM, AQP4, AQR, AR, ARFGEF1, ARFIP1, ARG1, ARHGAP24, ARHGAP28, ARHGAP30, ARID4A, ARID5B, ARL4A, ARL6IP4, ARPC1B, ARRB1, ARSD, ARSF, ASAH2B, ASAP2, ASB1, ASB6, ASCL1, ASNS, ASPHD1, ASZ1, ATAD1, ATF4, ATG12, ATP11B, ATP2B1, ATP2B4, ATP6V1D, ATP9A, B3GALT2, B3GALT5, BACE1, BANF1, BBIP1, BBLN, BBS7, BCAM, BCAS1, BCAT1, BFAR, BIVM, BLOC1S3, BLTP3A, BLVRA, BMPR2, BNIP2, BNIPL, BORCS7, BPIFB6, BRAF, BTBD3, BTD, BTF3, BTG1, BTG4, BTLA, BZW1, C10orf88, C15orf40, C17orf58, C18orf63, C19orf12, C19orf25, C19orf47, C1GALT1C1, C1QTNF7, C20orf144, C20orf173, C21orf58, C8orf74, C9orf85, CACNA1G, CACNB3, CACNG6, CADPS2, CALCOCO1, CALCOCO2, CALN1, CAMK1D, CAMK1G, CAP1, CAPN5, CARMIL1, CARTPT, CASP3, CASP6, CAT, CATSPER4, CBFB, CCDC14, CCDC149, CCDC152, CCDC196, CCDC25, CCDC42, CCDC50, CCDC91, CCDC93, CCL1, CCL15, CCL5, CCN6, CCNDBP1, CCNH, CCNY, CCR10, CCR4, CCR5, CCR9, CCZ1B, CD200, CD33, CD34, CD44, CD79A, CD79B, CD84, CD8A, CDC42EP3, CDC50A, CDH4, CDH7, CDK7, CDKL2, CDKN2A, CEP170, CEP290, CEP63, CERK, CERKL, CERS5, CETN1, CFAP299, CFAP46, CFAP53, CFAP54, CFAP74, CFAP92, CFH, CGRRF1, CHADL, CHI3L1, CHMP4C, CHMP5, CHRNA1, CHRNB1, CHST14, CHSY3, CILK1, CLCN1, CLDN23, CLDN7, CLDND1, CLEC12A, CLEC2D, CLEC4C, CLGN, CLIC4, CLIP2, CLTB, CMBL, CMPK1, CMTM6, CNBP, CNOT6L, CNOT8, CNPY4, CNRIP1, COL21A1, COL23A1, COL4A2, COLQ, COMT, COPS8, CORO2A, CORO2B, COXFA4L3, CPB1, CPNE9, CPS1, CPT1B, CPXCR1, CRACD, CRAT, CREB3L3, CRISPLD1, CRLF1, CRMP1, CRNN, CRTAP, CSAD, CSF3, CSNK1E, CSNK1G3, CSNK2B, CST3, CTBP2, CTCFL, CTNNA1, CTR9, CTSC, CUL4A, CUTA, CUX1, CXCR3, CYFIP1, CYGB, CYP19A1, CYP2F1, CYSTM1, CYTH4, DAZ4, DBN1, DBNDD1, DCDC1, DCP1B, DCTD, DCUN1D2, DDI2, DDO, DDX17, DEFB103B, DEGS1, DEGS2, DELE1, DENND10, DENND4C, DEPDC4, DERL1, DGKI, DGKZ, DGUOK, DHFR2, DHRS11, DHRS2, DHRS7B, DHX32, DHX57, DIAPH2, DICER1, DIMT1, DIS3, DLGAP2, DLL3, DLX5, DMAC2L, DNAAF2, DNAH14, DNAH8, DNAJB14, DNAJB2, DNAJC28, DNASE1L1, DNTTIP2, DOC2B, DOCK7, DPP10, DPP6, DPP8, DPYSL5, DRD1, DROSHA, DSTN, DTNA, DUSP12, DUSP19, DUT, DVL1, E2F5, EAF1, EBAG9, EEF1A2, EEF1B2, EFCAB7, EFHC2, EFNA5, EGFR, EID2B, EIF3A, EIF3M, EIF4E, EIF4EBP1, ELAVL3, ELMOD2, ELOC, ELOVL4, ELOVL5, EMP1, ENC1, ENO3, ENPEP, EOGT, EPB41L1, EPDR1, EPS15, ESPN, ESYT1, ETF1, ETFB, EVA1B, EVC, EVI2B, EXOC2, EXOC3, EYA3, F2RL1, FAAP20, FAM110B, FAM117B, FAM131B, FAM135A, FAM13B, FAM153A, FAM162B, FAM222B, FAM47B, FAM47C, FAM50B, FAM86B1, FAM89A, FAR2, FAT1, FBLN1, FBLN5, FBP2, FBXL17, FBXO11, FBXO22, FBXO3, FBXO40, FBXO42, FBXO47, FCF1, FCGR2B, FCHO2, FERMT2, FEV, FGB, FHIP2A, FIBP, FKBP10, FMO2, FMR1, FN1, FNBP1L, FNDC3A, FOLR1, FOXD4, FOXD4L1, FOXK2, FOXN4, FOXQ1, FOXR2, FRA10AC1, FRAT1, FRAT2, FSCB, FTH1, FUBP3, FUT9, FUZ, FXYD3, FXYD5, FZD1, G3BP2, G6PC1, GABRB3, GABRG2, GAD1, GALNS, GAR1, GAS2L2, GAS7, GBA2, GBP2, GCC1, GCK, GCLM, GCNT3, GCOM1, GGCT, GHDC, GIMAP2, GJA1, GJB3, GKAP1, GLS, GM2A, GMPR2, GNA12, GNAI3, GNAL, GNPDA2, GOLGA8B, GOLIM4, GOSR1, GOT1, GPIHBP1, GPM6A, GPR155, GPR37, GPX1, GRAP, GRB14, GRB2, GRM6, GRM7, GSG1, GSTA2, GSTA5, GSTM4, GSTO1, GUCY1A1, H1-7, H2AC7, H3C12, HACL1, HAO1, HCAR3, HDAC7, HDAC9, HDDC2, HDGFL3, HDHD2, HEPACAM2, HGD, HIF3A, HIPK1, HLA-DOB, HLA-DRB4, HLA-E, HMGCR, HNRNPA1L2, HNRNPH3, HOOK3, HORMAD1, HOXB1, HPS4, HPS5, HSCB, HSF5, HSFY1, HSPA12A, HTR1F, HYDIN, ICA1, ICOS, IFI27L2, IFI35, IFNA10, IFNA7, IFNAR2, IFNL2, IFNW1, IFRD1, IFT57, IGDCC4, IGFBP3, IK, IL10RB, IL12RB1, IL13RA2, IL16, IL18BP, IL1R2, IL1RAP, IL1RN, IL20, IL22RA2, IL26, IL5RA, IMPA1, INF2, ING1, INPP4A, IPO11, IQCB1, IRF6, IRF7, ITGA3, ITGB1, ITGB4, ITSN2, JADE1, JADE2, JHY, JRKL, KALRN, KANSL1, KBTBD2, KCNE5, KCNH2, KCNIP4, KCNK7, KCNN2, KIAA0319L, KIF26A, KIF27, KIF5A, KIR3DL3, KIR3DS1, KLC2, KLF2, KLF4, KLHL11, KLHL28, KLHL40, KLHL9, KLK10, KLRC4, KMT2C, KRABD2, KRCC1, KRIT1, KRT16, KRT32, KRTAP5-4, KSR2, L3MBTL3, LAD1, LAMA3, LAMP2, LANCL1, LARP1, LARS1, LBP, LCE5A, LDHAL6B, LEPROT, LETMD1, LGALS9, LHFPL1, LIF, LILRB4, LIMK2, LKAAEAR1, LMOD2, LNX2, LOC400499, LOC730098, LONRF1, LRATD2, LRPPRC, LRRC1, LRRC52, LRRN3, LSP1, LTK, LUC7L, LY6G6D, LYNX1, LYPLA1, MACROH2A2, MAD2L1BP, MAF, MAGEA11, MAGEA8, MAGEB1, MAGEC3, MAGED2, MAGED4B, MAGEF1, MANSC1, MAOA, MAP1B, MAP2K5, MAPK9, MAPKAPK2, MAPT, MARVELD2, MAT2B, MATN4, MAX, MB21D2, MBLAC2, MCEMP1, MCTP1, MCUR1, ME1, MEA1, MED13, MED7, MEGF9, MEN1, MET, METTL25B, METTL5, MEX3C, MFAP3, MFSD8, MGAT2, MICOS10, MID1IP1, MIGA1, MILR1, MINDY3, MINPP1, MIOX, MKX, MLIP, MLN, MOCOS, MOCS1, MOGS, MOSPD2, MOSPD3, MPLKIP, MPPED1, MPZL3, MRPL3, MRPS10, MRPS21, MSGN1, MSH5, MSL3, MT1F, MTHFD1L, MTMR10, MTMR9, MTRF1L, MTX2, MUC6, MXI1, MYCBP2, MYCN, MYEF2, MYL12A, MYL6B, MYT1L, NAP1L3, NARS1, NAT14, NAT16, NAT2, NATD1, NAV2, NBPF1, NBPF11, NCAM1, NCBP2, NCF4, NCOA1, NCOA7, NDFIP1, NDST3, NDUFAF2, NDUFC1, NECTIN3, NEDD4, NF2, NFASC, NFATC2IP, NFE2L2, NFIA, NFIB, NFKB1, NGRN, NHP2, NKAIN4, NKIRAS1, NME2, NME7, NODAL, NOL7, NPY1R, NQO1, NQO2, NR1I2, NR2F2, NR4A2, NR5A2, NREP, NRG2, NRP1, NSD3, NSG2, NTN4, NUBP1, NUCB2, NUCKS1, NXPH4, OARD1, OBSCN, OCIAD2, OCLN, OGFRL1, OLA1, OLFM1, OLIG2, OPCML, OPN1MW, OPRD1, OPRK1, OPRM1, OR10W1, OR13C3, OR13G1, OR2A4, OR2J2, OR2T6, OR2V2, OR4A16, OR4C3, OR4M1, OR52L1, OR52N1, OR56A3, OR5B12, OR5B2, OR5D18, OR5M9, OR6B1, OR7A17, OSBPL11, OSBPL1A, OSBPL6, OSBPL7, OSTM1, OTOF, OVGP1, OXGR1, OXR1, P2RY13, P4HA2, PABPC1, PABPC1L, PABPC3, PAEP, PAGE3, PAIP2B, PAK2, PALD1, PAM, PAPSS1, PAQR5, PAQR7, PARD6G, PARP10, PARP11, PARP4, PARVA, PATE2, PATZ1, PBOV1, PBRM1, PBX1, PCBP2, PCDH11X, PCDHB2, PCDHB7, PCGF5, PCM1, PCSK6, PDCD2, PDCD4, PDE10A, PDE6A, PDZD8, PDZRN4, PEAK1, PERM1, PERP, PF4V1, PGA4, PGLYRP2, PGLYRP4, PHAX, PHC1, PHF20L1, PHF3, PHF8, PI4K2B, PIGH, PIGM, PIK3R1, PITX2, PJA1, PJA2, PKD1, PKD1L2, PKLR, PKN1, PLA2G12A, PLA2G6, PLAAT3, PLAC8L1, PLEKHA1, PLGRKT, PLPBP, PLPPR1, PLXDC2, PMAIP1, PMP2, PNMA2, POFUT3, POLH, POLR3A, POLR3C, POLR3D, PON3, POPDC1, POTEB, PPARD, PPEF2, PPIC, PPIL2, PPME1, PPP1R18, PPP1R35, PPP2CA, PPP2CB, PPP2R2C, PPP3CA, PPP3R1, PPP4R2, PPP6R2, PPT2, PRAMEF1, PRAMEF7, PRDM1, PRDM8, PREPL, PRKAA1, PRKAB1, PRKACB, PRM3, PROP1, PROSER1, PRPS2, PRSS16, PRSS27, PRSS58, PSAT1, PSEN1, PSIP1, PSRC1, PTGDR, PTK6, PTMS, PTP4A1, PTP4A2, PTPN12, PTPN13, PTPN6, PTPRS, PTPRT, PUS3, PXDN, PYCARD, PYGO2, PYHIN1, QTMAN, RAB11FIP2, RAB25, RAB27A, RAB41, RABGAP1L, RABL2A, RAD1, RAD23A, RAD23B, RAD50, RAG1, RALYL, RAP1GDS1, RARS1, RASA1, RASGRP2, RASL11A, RASSF6, RAX2, RBBP8, RBM12, RBM47, RCBTB2, RCC2, RCOR1, RD3, RDH11, REDIC1, REG3A, REL, REPIN1, RFX3, RFXAP, RGMB, RGS18, RGS5, RHOD, RHOG, RHOQ, RILPL2, RING1, RLIG1, RNASE1, RNASE4, RNF111, RNF135, RNF14, RNF144B, RNF152, RNF19A, RNF216, RNMT, RO60, ROMO1, RPL13, RPL14, RPL22, RPL23, RPL26L1, RPL36, RPL5, RPL7, RPL9, RPP14, RPP40, RPS18, RPS27, RPS3A, RPSA, RSPH3, RTL8A, RTL8C, RTN4, RUFY4, RUNDC1, S100P, S1PR2, SCGB2A1, SCNN1G, SCRT1, SDC3, SDCBP2, SDHAF1, SEC24B, SELENBP1, SEMA3C, SEMA3E, SEMA5A, SEMA5B, SENP2, SEPHS2, SERAC1, SERF1B, SERHL2, SERINC3, SERPINA9, SERPINB5, SERPINB6, SERPINB7, SERPINB8, SERTM1, SEZ6L2, SGCD, SH2B3, SH2D1A, SH3GLB1, SH3YL1, SHARPIN, SHISA4, SHOC2, SIAH1, SIK1, SIPA1L2, SIRT1, SIRT3, SLC11A2, SLC1A1, SLC22A10, SLC22A25, SLC23A1, SLC25A14, SLC25A24, SLC25A46, SLC25A53, SLC26A8, SLC30A5, SLC34A1, SLC35B2, SLC35D2, SLC35H1, SLC38A1, SLC38A10, SLC38A9, SLC39A12, SLC39A4, SLC39A8, SLC4A1, SLC5A10, SLC6A20, SLC7A3, SLC9B2, SLC9C1, SLC9C2, SLIT3, SLITRK5, SMAD5, SMC3, SMC6, SMIM19, SNCB, SNRNP200, SNRPN, SNUPN, SNX21, SNX25, SNX3, SOX4, SOX6, SPAG1, SPAG6, SPAG8, SPATA31A5, SPATA31G1, SPDEF, SPI1, SPRED1, SPRED3, SPRN, SPRY2, SPRY3, SPRYD7, SPTBN4, SPTY2D1, SRC, SREK1, SRGAP2, SRGAP3, SRP19, ST6GALNAC3, STAMBPL1, STK11, STK31, STK32A, STMN1, STN1, STX16, SUGCT, SUGP1, SYK, SYNPO2, SYT15, SYT7, TAAR1, TAAR5, TACR3, TADA3, TAF7, TAF9, TAF9B, TAFA1, TAFA3, TAFA4, TAGAP, TANC1, TARP, TARS1, TAS1R2, TATDN1, TAX1BP1, TBC1D9, TBC1D9B, TBPL1, TBPL2, TBX1, TBX3, TCAF1, TCEA2, TCF23, TDRD6, TEKT3, TENT5D, TES, TFAP2A, TFDP2, TFEC, TGFA, TGFBR2, THAP1, THAP10, THAP2, THOC5, THUMPD1, TIAL1, TIPRL, TIRAP, TLE1, TLE5, TLK1, TLN1, TLR1, TLR6, TM6SF1, TMED7, TMED8, TMEM127, TMEM154, TMEM191B, TMEM191C, TMEM216, TMEM220, TMEM244, TMEM267, TMEM33, TMEM44, TMEM74, TMIE, TMOD3, TMPRSS3, TNFRSF21, TNFRSF6B, TNFSF11, TOM1L1, TOR1AIP1, TOX2, TP53AIP1, TPD52L1, TPD52L3, TPPP2, TRAPPC11, TRAPPC6B, TRAPPC8, TRIB3, TRIM16, TRIM27, TRIM3, TRIM36, TRIM39, TRIM40, TRIM41, TRIM44, TRIM75, TRPC5, TRUB1, TSPAN32, TSPAN7, TSSK2, TSTD1, TTC17, TTF1, TXNDC2, TYMP, TYW2, UBA5, UBA6, UBE2E3, UBLCP1, UBP1, UBQLN1, UBQLN2, UBXN8, UGT1A4, UGT2A3, UGT2B17, UGT3A2, UNC45A, UPK3B, UPP1, URB1, URI1, UROC1, USE1, USF1, USO1, USP11, USP22, USP38, VAC14, VCAM1, VNN2, VPS13B, VPS16, VPS35, VPS37A, VPS4B, VSNL1, VSTM4, WARS1, WDFY3, WDR45, WDR87, WFDC5, WNK3, WNT5A, WRNIP1, WTAP, WTIP, XAF1, XCL1, YAE1, YBEY, YIPF5, YWHAB, YWHAZ, ZC3H10, ZC4H2, ZCCHC9, ZDBF2, ZDHHC11, ZDHHC2, ZFAT, ZFP41, ZFP57, ZFPL1, ZFPM1, ZIC2, ZMAT3, ZNF14, ZNF160, ZNF214, ZNF256, ZNF267, ZNF3, ZNF320, ZNF365, ZNF366, ZNF391, ZNF404, ZNF407, ZNF415, ZNF423, ZNF433, ZNF451, ZNF468, ZNF471, ZNF483, ZNF503, ZNF512, ZNF544, ZNF548, ZNF552, ZNF555, ZNF558, ZNF570, ZNF580, ZNF582, ZNF585A, ZNF616, ZNF622, ZNF641, ZNF644, ZNF658, ZNF773, ZNF816, ZNF846, ZNF91, ZNG1A, ZPLD1, ZSCAN16, ZSCAN31, ZSCAN9, ZSWIM3, ZXDA, ZYX, ZZZ3

Column: supp_gku281_nar-03481-x-2013-File007.xlsx-SupplementaryTable6-Unnamed_3
Caption: SUPPLEMENTARY DATA
Genes (277): ABCC4, ABLIM1, ABTB1, ACAP2, ACCSL, ACP3, ACTR6, ADD3, ADPRM, AFTPH, AGL, AKR1C2, AMY1B, ANKIB1, ANTXR1, AR, ARHGAP28, ARL6IP4, ARSD, ASAP2, ASNS, ATF4, ATP2B1, ATP2B4, ATP6V1D, BBLN, BFAR, BIVM, BNIPL, C19orf12, C21orf58, C9orf85, CARMIL1, CCDC14, CCDC25, CCDC91, CCDC93, CCNDBP1, CCNH, CCNY, CCZ1B, CDKN2A, CERKL, CFAP74, CHMP4C, CHST14, CILK1, CLIC4, CMPK1, CMTM6, CNBP, CNOT8, COMT, COPS8, COXFA4L3, CPS1, CST3, CYFIP1, DDI2, DELE1, DENND10, DENND4C, DHFR2, DNAAF2, DPP10, DPP8, DROSHA, DSTN, DUSP19, DUT, E2F5, EFCAB7, EID2B, ELOVL5, EPS15, ETF1, FAAP20, FAM117B, FAM50B, FAM89A, FBLN1, FKBP10, FNDC3A, FOXK2, FRAT1, FRAT2, FTH1, GABRB3, GM2A, GMPR2, GNA12, GNAL, GPM6A, GRM7, GSTA2, GSTO1, HDDC2, HDGFL3, HNRNPH3, HPS5, HSCB, HYDIN, ICA1, IL16, IL18BP, ITGB1, KIAA0319L, KIF27, KMT2C, KRCC1, LAD1, LANCL1, LARS1, LETMD1, LRATD2, LRRC1, LY6G6D, MAGEA8, MAGEB1, MAGED2, MANSC1, MAOA, MAP1B, MAP2K5, MARVELD2, MAT2B, MATN4, MBLAC2, MCUR1, METTL5, MINPP1, MRPL3, MTRF1L, MXI1, MYCBP2, MYL12A, NAV2, NBPF11, NCOA1, NCOA7, NECTIN3, NFASC, NFIA, NFIB, NME7, NRP1, NUCB2, OCIAD2, OLFM1, OPRK1, OSTM1, OXR1, PABPC1, PAM, PAPSS1, PARP11, PARVA, PCDH11X, PCM1, PDE10A, PDE6A, PHF20L1, PIGH, PIK3R1, PJA1, PJA2, PLGRKT, PLPBP, POLH, PPP1R35, PPP2CA, PPP2R2C, PPP6R2, PRDM1, PRKAA1, PRKACB, PSAT1, PSEN1, PSIP1, PTP4A2, PTPN6, PUS3, PXDN, RAB11FIP2, RAB27A, RAD1, RAD23B, RBM12, RDH11, REL, RFX3, RHOG, RHOQ, RLIG1, RNF216, RO60, RPL22, RPL9, SDHAF1, SEMA3E, SERF1B, SERPINB7, SEZ6L2, SH2B3, SH3GLB1, SIAH1, SIPA1L2, SLC22A10, SLC25A24, SLC26A8, SLC30A5, SLC35D2, SLC38A1, SLC38A10, SLC39A8, SLC9C2, SMIM19, SNCB, SNX21, SPAG6, SPAG8, SPDEF, SREK1, SRGAP3, STAMBPL1, STK31, STX16, SYT7, TADA3, TAGAP, TARS1, TBC1D9, TCAF1, THOC5, TIAL1, TIPRL, TLE5, TLK1, TMED7, TMEM44, TMPRSS3, TPD52L1, TRAPPC11, TRAPPC6B, TRIB3, TRIM16, TRIM39, TRIM41, TRIM44, TXNDC2, UBA5, UBE2E3, UBQLN2, UNC45A, UPP1, USO1, USP11, USP22, VCAM1, WARS1, WFDC5, WRNIP1, YBEY, YWHAZ, ZFAT, ZFPM1, ZMAT3, ZNF365, ZNF366, ZNF423, ZNF483, ZNF512, ZNF558, ZNF616, ZNF91, ZNG1A, ZYX
